Paper: PMC13682188
Gene lists read by software from the paper's tables and supplementary files (Rummagene). Names were converted to human gene symbols, whatever the organism studied; row order is not kept.

Column: v1.xml-Table_1-Genes
Genes (15): BAX, BCL2, CASP3, CDH1, GAPDH, HIF1A, ITGB1, NOS3, PDCD6IP, RAB27A, RAB27B, SDCBP, TEK, TSG101, YAP1
